Paper: PMC8487420
Source: Rummagene, which extracts columns of genes from supplementary tables. Genes are given as human symbols even where the study used another organism, and not in the table's order.

Column: 12035_2021_Article_2428.nxml--Change_direction
Caption: Table **2**  Genes dysregulated by exposure to autoantibodies affecting cellular healthCategoryGene symbolGenes upregulatedCell deathDDIT4Pdcd10Casp3Bnip3Nae1Cholesterol biosynthesisMSMO1MVDCyp51Hmgcs1ACAT2Insig1NSDHLCytoskeletonNME2TPPP3TUBA1ABRK1Cell oxidationGPX4GPX1PARK7Signaling/signal transductionKLF6PPP1R35BEX4TRIB3GDF15CD63RABAC1RACK1Mitochondrial functionNdufb8Ndufaf6Fmc1Atp5eApt5mgImmune functionBRI3CTL2aCREG1Protein metabolismTOMM5PSMA6Vesicle functionNAP1L5Genes downregulatedHTR3ARETGPC1SRFGPR69GRK3TLN2MAP1BACTG1Extracellular matrixNCAM1L1CAMNectin 1Neurotransmitter release/synthesisSYN2DBHCPLX1Neuronal differentiationPLXNA4NGFRMT-ND4LMT-ND5MT-CYBMT-ND6MT-ND1
Genes (45): ACAT2 ACTG1 BEX4 BRI3 BRK1 CD63 CPLX1 CREG1 DBH DDIT4 GDF15 GPC1 GPX1 GPX4 GRK3 HTR3A KLF6 L1CAM MAP1B MSMO1 MT-CYB MT-ND1 MT-ND4L MT-ND5 MT-ND6 MVD NAP1L5 NCAM1 NGFR NME2 NSDHL PARK7 PLXNA4 PPP1R35 PSMA6 RABAC1 RACK1 RET SRF SYN2 TLN2 TOMM5 TPPP3 TRIB3 TUBA1A
